Paper: PMC10316635 (part 6 of 6)
Gene lists read by software from the paper's tables and supplementary files (Rummagene). Names were converted to human gene symbols, whatever the organism studied; row order is not kept.

Column: 12885_2023_11095_MOESM8_ESM.pdf-0-Unnamed_0
Caption: = “AffyOncoScan” and ascat.runAscat(gamma = 0.9). Individual LRR are presented in Fig. 1, Supplementary Fig.**S1**  Supplementary Fig and Supplementary Tables
Genes (8): MLH1, WT1, TP53, MSH6, HNF1B, MSH2, PMS2, PTEN

Column: 12885_2023_11095_MOESM7_ESM.xlsx-genes_Progression_groups_gain-Genes
Caption: Supplementary Material 7
Genes (172): SETMAR, WASHC2A, EDEM1, LCLAT1, BICC1, MRLN, XKR3, CNTN6, PARG, DNAJB7, CSTF2T, MYPN, SSUH2, ASAH2B, MSMB, CRELD1, PCDH15, XPNPEP3, ARID5B, PGBD3, CNTN4, MBL2, SYN2, REG1B, PRKG1, RBKS, CTNNA3, REG1A, TIMP4, C10orf71, PPARG, CRBN, MANF, SLC6A11, TIMM23, CDC42EP3, SLC26A9, PM20D1, SGMS1, SRGAP3, CAV3, FAM25C, POTEH, CTNNA2, OXTR, TIMM23B, ALK, RAD18, USP18, BRK1, FAM13C, CCDC6, RHOBTB1, CAND2, ELK4, LMCD1, REG3A, SEC13, CABCOCO1, PHYHIPL, TSEN2, TRNT1, CAMK1, ASAH2, LRRC18, TAMM41, DCAF1, VSTM4, DRGX, GRM7, EMC3, LEMD1, OGG1, LBH, GHRL, OGDHL, VHL, MKRN2, FAM170B, ST13, RAB29, RPUSD3, VGLL4, NCOA4, ERCC6, ARPC4, SLC45A3, BABAM2, SLC60A1, SIRT1, CHEK2, ARPC4-TTLL3, YPEL5, MICAL3, RUMY1, SLC25A17, RHEX, DNAJC12, LRRN1, TMCC2, MRTFA, HERC4, CHL1, IL5RA, TTLL3, TATDN2, JAGN1, BRPF1, A1CF, LRRTM1, RAF1, ATG7, AVPR1B, NUAK2, CIDEC, REG3G, IQSEC1, ZWINT, ATL2, TMEM273, SLC16A9, CPNE9, CAPN13, RBM15B, RAD54L2, QPCT, IL17RE, ARHGAP22, DKK1, PEX26, GALNT14, PTPN20, OR11H1, RPL32, MCHR1, CDK1, TADA3, RMDN2, MAPK8, ATP2B2, FRMPD2, SETD5, AGAP6, CHAT, FOSL2, FANCD2, KLHDC8A, C10orf53, TMEM40, DOCK3, CYP1B1, SLC18A3, SLC6A1, CCT8L2, CDK18, HRH1, NUCKS1, PRRT3, IRAK2, LHFPL4, ANK3, TMEM26, THUMPD3, MKRN2OS, SGSM3, WDFY4, TUBA8, FANCD2OS, IL17RC, SLC41A1, MTMR14, ARL8B
